Paper: PMC10817355
Gene lists read by software from the paper's tables and supplementary files (Rummagene). Names were converted to human gene symbols, whatever the organism studied; row order is not kept.

Column: jpm-14-00068.nxml-Table_1-Target
Genes (5): TIGIT, CD47, CTLA4, CD274, BTLA
